Paper: PMC8787320
Gene lists read by software from the paper's tables and supplementary files (Rummagene). Names were converted to human gene symbols, whatever the organism studied; row order is not kept.

Column: DataSheet1.xlsx-Table_S2_immuneGeneList-Table_S1_1545_Immune_genes_from_the_ImmPort_database
Caption: Click here for additional data file
Genes (1375): A2M ABCC4 ACKR1 ACKR2 ACKR3 ACKR4 ACO1 ACTA1 ACTG1 ACVR1B ACVR1C ACVR2A ACVR2B ACVRL1 ADA2 ADAR ADCYAP1R1 ADIPOQ ADIPOR1 ADIPOR2 ADM ADM2 ADRB1 ADRB2 ADRM1 AEN AGER AGRP AGT AGTR1 AGTR2 AHNAK AIMP1 AKT1 AKT2 AKT3 ALB AMBN AMELX AMH AMHR2 ANGPT1 ANGPT4 ANGPTL1 ANGPTL2 ANGPTL3 ANGPTL4 ANGPTL5 ANGPTL6 ANGPTL7 ANOS1 ANXA6 AP3B1 APLN APLNR APOBEC3A APOBEC3C APOBEC3F APOBEC3G APOBEC3H APOD APOH APOM AQP9 AR ARAF AREG ARG2 ARRB1 ARTN AVP AVPR1A AVPR1B AVPR2 AZGP1 AZU1 B2M BACH2 BCL10 BCL3 BDNF BECN1 BID BIRC5 BLNK BMP1 BMP10 BMP15 BMP2 BMP3 BMP4 BMP5 BMP6 BMP7 BMP8A BMP8B BMPR1A BMPR1B BMPR2 BPHL BPI BPIFA1 BPIFA2 BPIFA3 BPIFB1 BPIFB2 BPIFB3 BPIFB4 BPIFB6 BPIFC BRAF BRD8 BST2 BTC BTK C3 C3AR1 C5 C5AR1 C5AR2 C8G CACYBP CALCA CALCB CALCR CALCRL CALR CAMP CANX CARD11 CASP3 CAT CBL CBLB CBLC CCK CCL1 CCL11 CCL13 CCL14 CCL15 CCL16 CCL17 CCL18 CCL19 CCL2 CCL20 CCL21 CCL22 CCL23 CCL24 CCL25 CCL26 CCL27 CCL28 CCL3 CCL3L1 CCL3L3 CCL4 CCL4L1 CCL4L2 CCL5 CCL7 CCL8 CCN1 CCN2 CCN3 CCR1 CCR10 CCR3 CCR4 CCR5 CCR6 CCR7 CCR8 CCR9 CCRL2 CD14 CD19 CD1A CD1B CD1C CD1D CD1E CD209 CD22 CD244 CD247 CD28 CD320 CD3D CD3E CD3G CD4 CD40 CD40LG CD48 CD70 CD72 CD74 CD79A CD79B CD81 CD86 CD8A CD8B CDC42 CDH1 CDK4 CDNF CELA1 CER1 CETP CGA CGB1 CGB2 CGB3 CGB5 CGB7 CGB8 CHGA CHGB CHIT1 CHP1 CHP2 CHUK CIITA CKLF CLCF1 CLDN4 CLEC11A CLEC4M CMA1 CMKLR1 CMTM1 CMTM2 CMTM3 CMTM4 CMTM5 CMTM6 CMTM7 CMTM8 CNTF CNTFR COLEC10 COLEC12 CORT CR2 CRABP1 CRABP2 CREB1 CRH CRHR1 CRHR2 CRIM1 CRIPTO CRIPTO3 CRLF1 CRLF2 CRLF3 CRP CSF1 CSF1R CSF2 CSF2RA CSF2RB CSF3 CSF3R CSH1 CSH2 CSHL1 CSK CSPG5 CSRP1 CST4 CTF1 CTLA4 CTSB CTSE CTSG CTSL CTSS CX3CL1 CX3CR1 CXCL1 CXCL10 CXCL11 CXCL12 CXCL13 CXCL14 CXCL16 CXCL17 CXCL2 CXCL3 CXCL5 CXCL6 CXCL8 CXCL9 CXCR1 CXCR2 CXCR3 CXCR4 CXCR5 CXCR6 CYBB CYLD CYSLTR1 CYSLTR2 DAXX DCD DCK DDX17 DEFA1 DEFA1B DEFA3 DEFA4 DEFA5 DEFA6 DEFB1 DEFB103A DEFB103B DEFB104A DEFB104B DEFB105A DEFB105B DEFB106A DEFB106B DEFB107A DEFB107B DEFB108B DEFB110 DEFB112 DEFB113 DEFB114 DEFB115 DEFB116 DEFB118 DEFB119 DEFB121 DEFB123 DEFB124 DEFB125 DEFB126 DEFB127 DEFB128 DEFB129 DEFB130A DEFB130B DEFB131A DEFB131B DEFB132 DEFB134 DEFB135 DEFB136 DEFB4A DEFB4B DES DHX58 DKK1 DLL4 DMBT1 DUOX1 DUOX2 EBI3 ECD ECPAS EDN1 EDN2 EDN3 EDNRA EDNRB EED EGF EGFR EIF2AK2 ELANE ELAVL1 ELN ENDOU ENG EPGN EPO EPOR EPPIN ERAP1 ERAP2 EREG ESM1 ESR1 ESR2 ESRRA ESRRB ESRRG F2R F2RL1 FABP12 FABP2 FABP3 FABP4 FABP5 FABP6 FABP7 FABP9 FAM3B FAM3C FAM3D FAS FASLG FCER1G FCGR2B FCGR3A FCGR3B FCGRT FCN2 FGA FGF1 FGF10 FGF11 FGF12 FGF13 FGF14 FGF16 FGF17 FGF18 FGF19 FGF2 FGF20 FGF21 FGF22 FGF23 FGF3 FGF4 FGF5 FGF6 FGF7 FGF8 FGF9 FGFR1 FGFR2 FGFR3 FGFR4 FGFRL1 FGR FIGNL2 FLT1 FLT3 FLT3LG FLT4 FOS FPR1 FPR2 FSHB FSHR FURIN FYN GAL GALP GALR2 GALR3 GAST GBP2 GCG GCGR GDF1 GDF10 GDF11 GDF15 GDF2 GDF3 GDF5 GDF6 GDF7 GDF9 GDNF GFAP GH1 GH2 GHR GHRH GHRHR GHRL GHSR GIP GIPR GKN1 GLP1R GLP2R GMFB GMFG GNAI1 GNLY GNRH1 GNRH2 GNRHR GPER1 GPHA2 GPHB5 GPI GPR17 GPR32 GPR33 GRAP2 GRB2 GREM1 GREM2 GRK2 GRN GRP GSK3B GUCA2A GZMB HAMP HBEGF HCK HCST HDAC1 HDGF HDGFL3 HFE HGF HJV HLA-A HLA-B HLA-C HLA-DMA HLA-DMB HLA-DOA HLA-DOB HLA-DPA1 HLA-DPB1 HLA-DQA1 HLA-DQA2 HLA-DQB1 HLA-DRA HLA-DRB1 HLA-DRB3 HLA-DRB4 HLA-DRB5 HLA-E HLA-F HLA-G HMGB1 HMOX1 HNF4A HNF4G HRAS HRG HSP90AA1 HSP90AB1 HSPA1A HSPA1B HSPA1L HSPA2 HSPA4 HSPA5 HSPA6 HSPA8 HTN1 HTN3 HTR1A HTR3A HTR3B HTR3C HTR3D HTR3E IAPP ICAM1 ICAM2 ICOS IDO1 IFI30 IFIH1 IFITM1 IFNA1 IFNA10 IFNA13 IFNA14 IFNA16 IFNA17 IFNA2 IFNA21 IFNA4 IFNA5 IFNA6 IFNA7 IFNA8 IFNAR1 IFNAR2 IFNB1 IFNE IFNG IFNGR1 IFNGR2 IFNK IFNL1 IFNL2 IFNL3 IFNLR1 IFNW1 IGF1 IGF1R IGF2 IGF2R IGH IGK IGL IKBKB IKBKE IKBKG IL10 IL10RA IL10RB IL11 IL11RA IL12A IL12B IL12RB1 IL12RB2 IL13 IL13RA1 IL13RA2 IL15 IL15RA IL16 IL17A IL17B IL17C IL17D IL17F IL17RA IL17RB IL17RC IL17RD IL17RE IL18 IL18R1 IL18RAP IL19 IL1A IL1B IL1R1 IL1R2 IL1RAP IL1RN IL2 IL20 IL20RA IL20RB IL21 IL21R IL22 IL22RA1 IL22RA2 IL23A IL23R IL24 IL25 IL26 IL27 IL27RA IL2RA IL2RB IL2RG IL3 IL31 IL31RA IL32 IL33 IL33R IL34 IL36A IL36B IL36G IL36R IL36RN IL37 IL38 IL3RA IL4 IL4R IL5 IL5RA IL6 IL6R IL6ST IL7 IL7R IL9 IL9R ILK INHA INHBA INHBB INHBC INHBE INPP5D INS INS-IGF2 INSL3 INSL4 INSL5 INSL6 INSR IREB2 IRF1 IRF3 IRF5 IRF7 IRF9 ISG15 ISG20 ISG20L2 ITGAL ITGAV ITGB2 ITK JAG1 JAG2 JAK1 JAK2 JUN JUND KCNH2 KDR KIR2DL1 KIR2DL2 KIR2DL3 KIR2DL4 KIR2DL5A KIR2DS1 KIR2DS3 KIR2DS4 KIR2DS5 KIR3DL1 KIR3DL2 KIR3DL3 KITLG KL KLKB1 KLRC1 KLRC2 KLRC3 KLRC4 KLRD1 KLRK1 KNG1 KRAS LACRT LALBA LANCL1 LAT LBP LCK LCN1 LCN10 LCN12 LCN15 LCN2 LCN6 LCN8 LCN9 LCNL1 LCP2 LEAP2 LECT2 LEFTY1 LEFTY2 LEP LEPR LGMN LGR4 LGR5 LGR6 LHB LHCGR LIF LIFR LILRB3 LIMS1 LMBR1 LMBR1L LOC102723407 LOC102724971 LPA LRP1 LRSAM1 LTA LTB LTB4R LTB4R2 LTBP1 LTBP2 LTBP3 LTBP4 LTBR LTF LYN LYZ MALT1 MANF MAP2K1 MAP2K2 MAP3K14 MAP3K8 MAPK1 MAPK14 MAPK3 MAPK8 MAPT MARCO MASP1 MASP2 MAVS MBL2 MC1R MC2R MC3R MC4R MCHR1 MCHR2 MDK MET MIA MICA MICB MIF MLN MLNR MMP12 MMP9 MPL MPO MR1 MSR1 MSTN MTNR1A MTNR1B MUC4 MUC5AC MX1 MX2 MYDGF NAMPT NCK1 NCK2 NCOR2 NCR1 NCR2 NCR3 NDP NDRG1 NEDD4 NENF NEO1 NFAT5 NFATC1 NFATC2 NFATC3 NFATC4 NFKB1 NFKBIA NFKBIB NFKBIE NFKBIZ NFYA NFYB NFYC NGF NGFR NLRX1 NMB NMBR NOD1 NOD2 NODAL NOS1 NOS2 NOX1 NOX3 NOX4 NOX5 NPFF NPPA NPPB NPPC NPR1 NPR3 NPY NR0B1 NR0B2 NR1D1 NR1D2 NR1H2 NR1H3 NR1H4 NR1I2 NR1I3 NR2C1 NR2C2 NR2E1 NR2E3 NR2F1 NR2F2 NR2F6 NR3C1 NR3C2 NR4A1 NR4A2 NR4A3 NR5A1 NR5A2 NR6A1 NRAS NRG1 NRG2 NRG3 NRG4 NRP1 NRP2 NRTN NTF3 NTF4 NTS NUDT6 OAS1 OASL OBP2A OBP2B OGFR OGN OLR1 OPRD1 OPRK1 OPRL1 OPRM1 ORM1 ORM2 OSGIN1 OSM OSMR OSTN OXT OXTR PAEP PAK1 PAK2 PAK3 PAK4 PAK5 PAK6 PCSK1 PCSK2 PDCD1 PDF PDGFA PDGFB PDGFC PDGFD PDGFRA PDGFRB PDGFRL PDIA2 PDIA3 PDK1 PDYN PENK PF4 PF4V1 PGC PGF PGLYRP1 PGLYRP2 PGLYRP3 PGLYRP4 PGR PGRMC2 PI15 PI3 PIK3CA PIK3CB PIK3CD PIK3CG PIK3R1 PIK3R2 PIK3R3 PIK3R5 PLA2G2A PLAAT4 PLAU PLAUR PLCG1 PLCG2 PLSCR1 PLTP PLXNA1 PLXNA2 PLXNA3 PLXNA4 PLXNB1 PLXNB2 PLXNB3 PLXNC1 PLXND1 PMCH PML PMP2 PNOC POMC PPARA PPARD PPARG PPBP PPIA PPP3CA PPP3CB PPP3CC PPP3R1 PPP3R2 PPP4C PPY PRDX1 PRDX2 PRF1 PRKCA PRKCB PRKCG PRKCQ PRL PRLH PRLHR PRLR PROC PROCR PROK1 PROK2 PRTN3 PSMB8 PSMC1 PSMC2 PSMC3 PSMC4 PSMC5 PSMC6 PSMD1 PSMD10 PSMD11 PSMD13 PSMD14 PSMD2 PSMD3 PSMD4 PSMD5 PSMD6 PSMD7 PSMD8 PSME1 PSME2 PSME3 PSPN PTAFR PTGDR PTGDR2 PTGDS PTGER1 PTGER2 PTGER3 PTGER4 PTGFR PTGS2 PTH PTH1R PTH2 PTH2R PTHLH PTK2 PTK2B PTN PTPN11 PTPN6 PTPRC PTX3 PYY QRFP R3HDML RABEP1 RABEP2 RAC1 RAC2 RAC3 RAET1E RAET1G RAET1L RAF1 RARA RARB RARG RASGRP1 RASGRP3 RBP1 RBP2 RBP4 RBP5 RBP7 REG1A REG3G RELA RELB RETN RETNLB RFX5 RFXANK RFXAP RHOA RIGI RLN1 RLN2 RLN3 RNASE2 RNASE3 RNASE7 RNASEL ROBO1 ROBO2 ROBO3 RORA RORB RORC RSAD2 RXFP1 RXFP2 RXFP3 RXRA RXRB RXRG S100A1 S100A10 S100A11 S100A12 S100A13 S100A14 S100A16 S100A2 S100A3 S100A5 S100A6 S100A7 S100A7A S100A8 S100A9 S100B S100G S100P S100Z S1PR1 S1PR2 SAA1 SAA2 SBDS SCG2 SCGB3A1 SCT SCTR SDC1 SDC2 SDC3 SDC4 SECTM1 SEM1 SEMA3A SEMA3B SEMA3C SEMA3D SEMA3E SEMA3F SEMA3G SEMA4A SEMA4B SEMA4C SEMA4D SEMA4F SEMA4G SEMA5A SEMA5B SEMA6A SEMA6B SEMA6C SEMA6D SEMA7A SEMG1 SEMG2 SEPTIN7 SERPINA3 SERPIND1 SFTPA1 SFTPA2 SFTPD SH2D1A SH2D1B SH3BP2 SHC1 SHC2 SHC3 SHC4 SKIC2 SLC10A2 SLC11A1 SLC22A17 SLC29A3 SLC40A1 SLIT1 SLIT2 SLPI SLURP1 SOCS1 SOCS3 SOD1 SORT1 SOS1 SOS2 SP1 SPAG11A SPAG11B SPINK5 SPP1 SRC SST SSTR1 SSTR2 SSTR5 STAB2 STAT1 STAT3 STC1 STC2 STING1 SYK SYTL1 TAC1 TACR1 TAFA1 TAFA2 TAFA3 TAFA4 TAFA5 TANK TAP1 TAP2 TAPBP TAPBPL TBK1 TCF7L2 TCHHL1 TEC TEK TFR2 TFRC TG TGFA TGFB1 TGFB2 TGFB3 TGFBR1 TGFBR2 TGFBR3 THBS1 THPO THRA THRB TIE1 TINAGL1 TK2 TKFC TLR1 TLR2 TLR3 TLR4 TLR7 TLR8 TMPRSS6 TMSB10 TMSB15A TMSB15B TMSB4X TMSB4Y TNC TNF TNFAIP3 TNFRSF10A TNFRSF10B TNFRSF10C TNFRSF10D TNFRSF11A TNFRSF11B TNFRSF12A TNFRSF13B TNFRSF13C TNFRSF14 TNFRSF17 TNFRSF18 TNFRSF19 TNFRSF1A TNFRSF1B TNFRSF21 TNFRSF25 TNFRSF4 TNFRSF6B TNFRSF8 TNFRSF9 TNFSF10 TNFSF11 TNFSF12 TNFSF13 TNFSF13B TNFSF14 TNFSF15 TNFSF18 TNFSF4 TNFSF8 TNFSF9 TOR2A TPM2 TPT1 TRAF3 TRH TRHR TRIM22 TRIM27 TRIM5 TRPC4AP TSHB TSHR TSLP TUBB3 TXK TXLNA TYK2 TYMP TYROBP UBR1 UBXN1 UCN UCN2 UCN3 ULBP1 ULBP2 ULBP3 UMODL1 UNC93B1 UTS2 UTS2B VAV1 VAV2 VAV3 VCAM1 VDR VEGFA VEGFB VEGFC VEGFD VGF VIM VIP VIPR1 VIPR2 VTN WFDC2 WFIKKN1 WNT5A XCL1 XCL2 XCR1 ZAP70 ZC3HAV1 ZC3HAV1L ZYX

Column: DataSheet1.xlsx-Table_S4_DEGs-Table_S3_Differece_analysis_in_OC_patients_between_the_high-_and_low-TMB_groups
Caption: Click here for additional data file
Genes (876): ABCG8 ABHD12B ABI3BP ACP7 ACSS3 ACTL8 ACTN2 ACTRT2 ACY3 ADAM18 ADAMDEC1 ADCY8 ADCYAP1 ADGB ADGRA1 ADGRD2 ADH6 ADH7 AGBL2 AGR3 AKAP14 ALDH1A2 ALDH3A1 ALPI AMHR2 AMPD1 AMY1A AMY1B AMY1C ANGPTL1 ANHX ANK1 ANKDD1B ANKFN1 ANKRD66 ANKUB1 ANTXRL ANXA8 ANXA8L1 APOA5 APOB APOBEC3A APOBEC4 AQP10 AQP12A ARC ARHGEF26 ARL14EPL ART1 ASB4 ASCL3 ASIC2 ASTN1 ATP12A AVPR1B AVPR2 AWAT1 AZGP1 B3GALT1 B3GAT1 BCAT1 BEND4 BEX1 BICDL1 BPI BPIFB1 BRINP2 BRSK2 BTG4 C10orf67 C10orf95 C11orf16 C11orf42 C11orf86 C11orf97 C1QL4 C1QTNF12 C1QTNF8 C1orf141 C1orf185 C1orf87 C1orf94 C22orf15 C2CD4A C2CD4C C2orf66 C5orf52 C6 C6orf118 C7orf57 C8A C8B CA10 CA6 CA9 CACNG2 CACNG5 CACNG6 CACNG7 CADM2 CAPN8 CAPSL CARD11 CARTPT CATIP CATSPERD CBLN1 CCBE1 CCDC144A CCDC17 CCDC187 CCDC190 CCDC60 CCDC70 CCDC78 CCK CCKAR CCL15 CCL8 CCR8 CD164L2 CD1A CD1B CD1C CD1E CD79A CDH19 CDH4 CDHR1 CDHR3 CDHR4 CDK15 CDKN2C CELA3B CERS3 CES5A CFAP100 CFAP107 CFAP141 CFAP144 CFAP157 CFAP161 CFAP221 CFAP276 CFAP43 CFAP47 CFAP52 CFAP57 CFAP58 CFAP65 CFAP73 CFAP77 CFAP90 CFAP95 CFAP96 CFH CGB3 CHRNA4 CHRNB3 CIBAR2 CIMIP1 CIMIP5 CIMIP6 CLDN15 CLDN8 CLEC18C CLEC19A CLEC3A CLEC4M CLGN CLXN CNGA4 CNMD CNNM1 CNTFR CNTNAP3B CNTNAP4 COL11A2 COL17A1 COL20A1 COL25A1 COL28A1 COX8C CPA5 CPA6 CPLX2 CPLX4 CPN2 CPNE6 CPXCR1 CRB2 CRIPTO CRISP3 CROCC2 CRP CRYGC CRYGN CSF3R CSMD1 CSPG5 CST1 CT83 CTRC CTSE CTSV CWH43 CXCL10 CXCL11 CYP17A1 CYP1A2 CYP21A2 CYP2A13 CYP2A6 CYP2A7 CYP2B6 CYP4A11 CYP4A22 CYP4F8 DAB1 DAW1 DCAF8L1 DCAF8L2 DCC DCD DCDC2B DDIT4L DDX43 DGKB DIPK1C DKK1 DKK4 DLEC1 DMBT1 DMRTA2 DMRTB1 DMRTC1B DNAAF1 DNAAF6 DNAH10 DNAH11 DNAH12 DNAH3 DNAH6 DNAH9 DNAI1 DNAI2 DNAI3 DNAJC12 DNER DOCK5 DPP6 DPPA4 DPPA5 DPYSL5 DRC1 DRC2 DRC3 DRC5 DRC7 DRD2 DRD4 DSPP DTHD1 DUOX1 DUOX2 DUOXA1 DUOXA2 DUSP29 DUSP4 DYNLRB2 ECT2L EDDM3A EFCAB12 EFCAB8 EFHB EFNA2 EML5 EN1 EN2 ENKUR ENTHD1 ENTPD8 ENTREP1 EPCIP EPGN EPPIN ERICH3 ERICH4 ERLN ETV3L EVX1 EYA1 EZHIP F13B FAM167A FAM181B FAM184A FAM216B FAM221B FAM3D FAM47E FAM78B FAM81B FAT3 FATE1 FBN3 FCER1A FCER2 FCRL2 FCRL4 FCRL5 FCRL6 FCRLA FCRLB FDCSP FFAR1 FGF10 FGF16 FGF20 FGF21 FGF3 FGF4 FIGLA FLACC1 FLG FOXD1 FOXD3 FREM3 FRMPD2 FRY FSTL5 G6PC2 GABRA2 GABRA3 GABRB1 GABRB2 GABRG3 GAD2 GAL3ST2 GAL3ST3 GALNT14 GALNT4 GALNT9 GALP GALR1 GARIN1B GARIN5B GARIN6 GAS2L2 GAST GBX2 GCM1 GCSAML GDF3 GDF5 GFRA2 GFY GHSR GIPR GJC1 GKN2 GLB1L3 GNAO1 GNG8 GOLGA7B GOLGA8O GOLGA8Q GPC3 GPD1 GPM6A GPR15 GPRC6A GRIA1 GRIA4 GRID2 GRIFIN GRIN2A GRIN2B GSG1L GSTA3 GSTT2B GTSF1L GUCY1A2 GUCY2F GYPB H3-4 HABP2 HAND1 HBQ1 HCRTR2 HELT HEPACAM2 HHATL HHLA2 HMGA2 HMHB1 HMX1 HOATZ HOXA9 HOXB9 HOXD11 HOXD12 HOXD13 HP HPGD HPR HPSE2 HRH3 HS3ST6 HSD3B1 HTR1A HTR1E HTR3B HTR3C HYDIN ICAM5 IFITM5 IFNA1 IFNB1 IGDCC3 IGF2BP3 IGFL1 IGLL1 IGLL5 IGSF23 IL12A IL17C IL1RAPL1 IL23R IL5RA INSC INSL3 INSL6 IQSEC3 IQUB IRF4 IRGM ISL1 ITLN1 IZUMO2 JCHAIN KCNA10 KCNA5 KCNC2 KCND3 KCNE1 KCNH5 KCNH8 KCNJ15 KCNK16 KCNRG KCNU1 KERA KHDC3L KHDRBS2 KIAA0408 KIAA2012 KIF19 KISS1 KLHL34 KLK1 KLK2 KNCN KNDC1 KPNA7 KRABD1 KRT12 KRT13 KRT3 KRT31 KRT34 KRT6B KRT74 KRT81 KRT85 KRT9 KRTAP5-6 KY L1TD1 LAX1 LCN2 LCN8 LCNL1 LDLRAD1 LEFTY2 LGI1 LHX3 LIM2 LIPC LIPF LIPJ LMNTD1 LMO3 LMX1B LOC102723475 LOXHD1 LRCOL1 LRIT1 LRP1B LRRC18 LRRC31 LRRC46 LRRC55 LRRC71 LRRC74B LRRC9 LRTM1 LY6D MAEL MAGEA10 MAGEA12 MAGEB2 MAGEB3 MAGEB4 MAGEB6 MAMDC4 MAP3K19 MAP7D2 MAS1 MBD3L1 MEIKIN MESP2 MGAT4D MIA MLXIPL MMD2 MMP1 MMP10 MMP20 MMP28 MOG MOGAT2 MOGAT3 MORC1 MORN5 MOS MRGPRE MRGPRG MRLN MROH7 MROH9 MS4A1 MS4A8 MT1H MUC12 MUC13 MUC21 MUC3A MUC6 MYCBPAP MYH7B MYO18B MYOC MYOM3 MZB1 NANOGNB NANOS2 NAT2 NEDD8-MDP1 NEFL NEK10 NEU4 NEUROD4 NEUROG3 NFASC NGB NKX2-4 NKX2-5 NKX6-1 NKX6-2 NLRP10 NLRP11 NLRP2B NLRP4 NME9 NOBOX NPIPA8 NPPB NPR3 NPY1R NPY4R NR0B1 NR0B2 NR5A1 NRN1L NT5C1A NTRK3 NTS NUP210L NUTM2E NWD1 ODAD1 ODAD2 ODAD3 OLFM1 OLIG3 OMG ONECUT3 OOEP OPCML OPN1LW OPRK1 OPRM1 OR1N1 OR52N2 OR56A3 OR5K2 ORM1 ORM2 OTC OTX2 OVCH2 OVGP1 PABPC1L2A PABPC1L2B PADI1 PAEP PAGE2B PAGE5 PAK3 PAX1 PAX2 PAX6 PCDH11X PCDH15 PCDH8 PCDHA12 PCDHB15 PCDHGA9 PCSK2 PDCL2 PDE1A PDX1 PF4V1 PHF21B PHGR1 PI3 PIGR PLCH2 PLG PLPP4 PLXNA4 PNMA2 PON3 POPDC1 POPDC3 POTEH POTEM POU2AF2 POU2AF3 PPP1R14A PPP1R42 PPP2R2B PPP2R2C PRB2 PRDM13 PRG4 PRKAG3 PRKCG PRLH PRLR PRMT8 PRODH2 PROK2 PROKR1 PROKR2 PRR29 PRR32 PRSS38 PRSS41 PRTG PSAPL1 PSG6 PTCHD3 PTH PTPRH PTPRQ PTPRR PTPRT PTRH1 PYDC1 PYY RAB44 RAD51AP2 RARRES1 RBFOX3 RBM24 RBP3 REN RERGL RFPL1 RGR RIIAD1 RLBP1 RNASE13 ROPN1 ROPN1L ROS1 RPRML RSPH1 RSPH10B RSPH10B2 RSPH4A RSPO1 S100A12 SAXO2 SAXO4 SCGB1A1 SCGB1D1 SCGB1D4 SCGB2A1 SCGB2A2 SCN4B SCRG1 SCRT2 SCUBE2 SDR42E2 SEC14L5 SERPINA11 SERPINA3 SERPINA6 SEZ6 SFRP1 SH3TC2 SHCBP1L SHH SHISA6 SIM1 SIX2 SIX3 SLAMF7 SLC12A1 SLC13A2 SLC15A5 SLC16A12 SLC17A1 SLC18A1 SLC18A3 SLC22A16 SLC25A48 SLC28A2 SLC30A10 SLC34A3 SLC39A12 SLC3A1 SLC47A2 SLC5A5 SLC6A14 SLC7A2 SLC9A3 SLCO1B3 SMPD3 SMR3A SNAP25 SNTN SORBS2 SORCS2 SOX2 SOX21 SPAG11A SPAG11B SPAG8 SPATA18 SPATA22 SPATA46 SPDYC SPRR1A SPRR2D SPRR2G SPSB4 SPTSSB SRD5A2 SRRM3 SRRM4 SSX1 SSX5 ST6GAL2 ST8SIA6 STAB2 STAP1 STARD6 STIMATE-MUSTN1 STMN4 STMND1 STPG4 SULT1A4 SULT1C2 SUN3 SYCN SYNDIG1L SYP SYT14 SYT16 SYT2 TAFA4 TAS2R38 TBX10 TEKT1 TEKT4 TEKTL1 TENM1 TF TFAP2B TFPI2 TIMD4 TLX3 TM4SF4 TM4SF5 TMEM132D TMEM151A TMEM190 TMEM212 TMEM232 TMEM236 TMEM31 TMEM37 TMEM74 TMPRSS7 TMSB15A TNFRSF13B TNFRSF17 TNFSF14 TNFSF18 TNNT2 TOGARAM2 TPPP TPPP3 TPSB2 TRAF5 TRAPPC3L TRHDE TRHR TRIM15 TRIM71 TRPM1 TSHB TSPAN1 TTC16 TTC24 TTC29 TTLL10 TTLL6 TTLL9 TUBA3C TUBA4B TUBB2B TVP23A UPK2 VAX1 VGLL2 VHLL VSTM1 VSX1 VWA3A VWA3B VWA5B1 WDR38 WDR49 WDR86 WFDC11 WFDC6 WIF1 WSCD2 XAGE5 XCR1 XKR3 ZDHHC11 ZDHHC11B ZDHHC22 ZFP57 ZIC3 ZMYND10 ZNF474 ZNF488 ZPBP2 ZSCAN10

Column: DataSheet1.xlsx-Table_S5_univariate_Cox-Table_S4_The_univariate_Cox_regression_analysis_in_immune_genes
Caption: Click here for additional data file
Genes (12): CD79A CSPG5 CXCL10 CXCL11 DKK1 DUOX1 FGF4 PAEP PI3 PTH TNFRSF13B TNFRSF17
